Source: Rummagene, which extracts columns of genes from supplementary tables. Genes are given as human symbols even where the study used another organism, and not in the table's order.

Genes (645): AAK1, ABCC3, ABHD17B, ACAD11, ACADL, ACE, ACP3, ACP5, ACSL6, ACTA1, ACTA2, ACTC1, ACTN3, ADAM15, ADCY1, ADCYAP1, ADGRL2, AEBP2, AFTPH, AHSG, AIF1, AKAP5, ALB, ALDH1A3, AMBRA1, ANGEL2, ANGPTL4, ANKRA2, ANKRD1, ANKRD12, ANKRD13A, ANKS1B, ANP32A, ANXA1, ANXA2, ANXA4, APEX1, APOA1, APOA2, APOC2, APOC3, APRT, ARAP2, ARG1, ARHGAP33, ARHGAP36, ARHGAP9, ARHGEF3, ARID4B, ARMC6, ARMCX1, ASPH, ATG16L1, ATL2, ATOSB, ATP2A1, ATP2B3, ATRX, AVIL, B4GALT1, BAIAP2L2, BCL2L2, BCL7C, BDH1, BICD1, BLVRB, BOD1L1, BPIFC, BRI3, BTBD3, C1QA, C1QB, C1QBP, C1QL1, C5AR2, CACNA2D1, CADM2, CADPS, CALCA, CALN1, CALR, CAMK2D, CARD19, CBARP, CBLN1, CCDC190, CCDC88B, CCL11, CCL2, CCL3, CCL4, CCN1, CCN2, CCN3, CCN5, CCNL2, CCR1, CD14, CD36, CD37, CD48, CD52, CD5L, CD74, CD84, CDH1, CDK11B, CDK2, CDK5RAP1, CDKN2B, CDO1, CDT1, CEBPA, CEBPB, CEBPD, CELA1, CELF4, CFL2, CFP, CHID1, CHPT1, CIBAR1, CLCF1, CLDN19, CLIP4, CLP1, COL10A1, COL3A1, COL4A2, COL4A6, COL5A1, COL5A2, COL6A3, CPLX1, CPSF6, CPXM1, CPZ, CREB3L1, CRELD2, CRH, CRLF2, CSAD, CSE1L, CSF2RA, CTBS, CTHRC1, CTSC, CXCL10, CXCL16, CXCR4, CYFIP2, CYP20A1, CYP2E1, DCLK1, DCN, DCTN1, DCTN6, DCXR, DDIT3, DDN, DDX1, DDX3Y, DERL2, DES, DGKI, DGKK, DHH, DHRS1, DHRS3, DNAJB11, DNAJC7, DOC2B, DOCK10, DOCK2, DOCK4, DPAGT1, DRP2, DTX3L, DUS1L, DUSP26, DUSP6, DZANK1, ECEL1, ECM1, EFCAB12, EFNA3, EIF4G1, EMILIN1, EMILIN2, EMP1, EMP3, ENTPD1, EPM2AIP1, ERBB4, ERCC8, ERLEC1, ESM1, ESRRG, F13A1, F7, FAHD2A, FAM111A, FAM135B, FAM169A, FAM178B, FAM184A, FAM20C, FAM229B, FAS, FBLIM1, FBLN2, FBXL3, FGFR2, FHAD1, FILIP1, FLNC, FMNL1, FRMPD3, FRMPD4, FSTL5, FUOM, FXYD2, FXYD5, GABBR2, GABRG3, GAD1, GADD45G, GBP2, GBP5, GBP6, GBP7, GC, GDF15, GDF3, GEMIN4, GGPS1, GJB2, GLIPR1, GLMN, GLRA1, GNA15, GNGT2, GNL3, GOLGA4, GPBP1, GPR65, GPR85, GPRASP2, GPRIN1, GPT, GREM2, GRN, GTF2A2, GXYLT2, H2AJ, H2AX, HAPLN3, HBS1L, HCRTR1, HELZ2, HEXA, HIC1, HMGCS2, HMGN3, HMOX1, HNRNPAB, HNRNPD, HNRNPH1, HNRNPU, HOXB13, HOXC13, HPCA, HPS3, HSP90B1, HSPA1A, HSPA1B, HSPA5, HSPB1, HTR2A, HTR2C, HYOU1, ICA1, IER2, IER5L, IFIT1, IFIT2, IFIT3, IGFBP3, IGFBP6, IGFBP7, IL7R, ING3, INO80B, INO80D, IPO7, IRF1, IRF7, IRGM, ISG15, ISLR, ITGA5, ITGAX, ITGB5, ITGBL1, ITIH3, ITM2B, JMJD1C, JOSD2, KAZN, KBTBD11, KCNC2, KCNJ11, KCNN4, KCTD11, KDELR2, KDM5D, KIF2A, KIF3C, KLF2, KLHL11, LAT2, LBP, LCN2, LDAF1, LDHA, LGALS1, LILRA6, LINS1, LLPH, LMBR1, LMO2, LOX, LOXL1, LOXL2, LRG1, LRMDA, LRP1B, LRRC25, LRRN3, LSM2, LSP1, LUM, MAFB, MAGI2, MAGOH, MANF, MAP2K2, MAP3K9, MAPK14, MATR3, MCCC2, MCM5, METAP2, MFAP4, MFAP5, MIB1, MID1, MINDY1, MLIP, MLLT11, MLX, MMP10, MMP12, MMP13, MMP2, MMP3, MMP8, MMS19, MPP7, MPPED1, MPRIP, MPST, MPZ, MRGPRD, MRPL36, MS4A14, MS4A7, MSR1, MX1, MYCBPAP, MYG1, MYH4, MYL1, MYL7, MYO18A, MYO6, MYOF, NAALAD2, NAGA, NALF1, NBEA, NBR1, NCMAP, NDFIP2, NDUFA5, NEURL3, NFYA, NGFR, NINJ1, NIPSNAP3B, NOP56, NPB, NPY5R, NRCAM, NRG3, NRIP3, NRN1, NRROS, NTNG2, NTRK1, NUDT19, NUPR1, OAS3, OASL, OSBPL3, OXR1, P2RX3, P4HB, PABPN1, PAIP1, PAK6, PARP14, PARP9, PCBP3, PCDHB9, PCK1, PCK2, PCLAF, PCMTD1, PDAP1, PDE2A, PDIA3, PDIA4, PDIA5, PDIA6, PERP, PEX5, PF4, PGM2L1, PHAX, PHLDA1, PHOSPHO2, PIEZO1, PIRT, PISD, PKMYT1, PLAU, PLCE1, PLEKHA4, PLEKHJ1, PLIN2, PLK3, PLOD2, PLSCR2, PLXND1, PMS1, POLR2D, POSTN, PPARGC1A, PPIG, PPP1R14B, PPP1R18, PPP1R37, PRDM12, PRMT8, PROM1, PTPRZ1, RAB11A, RAB11FIP2, RAB15, RAB20, RAB7B, RABEPK, RABGAP1L, RASSF4, RBMS3, RCBTB2, RCN3, RENBP, RETREG1, RGS1, RGS19, RIGI, RIMS4, RPL6, RPP21, RPS2, RRAGD, RRBP1, RSAD2, RSF1, RTP4, S100A11, SAMD9L, SARDH, SAT1, SCAND1, SCARA3, SCARA5, SCG5, SCHIP1, SCN10A, SCN11A, SCN3B, SCN7A, SCOC, SDF2L1, SDR42E1, SEC11A, SEC11C, SEC22B, SEMA3C, SERPINB9, SERPINE1, SERPINF2, SERPINI1, SFRP4, SGIP1, SGK1, SGTB, SH3GL3, SH3GLB1, SH3KBP1, SHC3, SHF, SLC11A1, SLC15A3, SLC17A7, SLC25A12, SLC27A3, SLC30A6, SLC36A2, SLC37A3, SLC44A2, SLC45A4, SLC46A3, SLC47A1, SLC66A3, SLC6A5, SLC7A14, SLC7A7, SLC8A1, SLC9A6, SLFN5, SLITRK4, SLN, SMIM15, SMIM8, SNAP25, SORBS2, SPOCK3, SPTBN5, SRGN, SRSF1, STAB1, STAG1, STAT1, STAT2, STMN4, STRBP, SUCLG1, SULF1, SV2C, SYNGR2, SYT3, SYT4, SZRD1, TAC1, TAGLN, TARDBP, TBC1D9, TBXAS1, TCAP, TCF4, TCIRG1, TDP2, TGFB1, TGIF1, TGM1, TGM2, THBS1, THBS2, TIAL1, TLL1, TM9SF3, TMBIM4, TMEM106A, TMEM120A, TMEM126A, TMEM179, TMEM233, TMF1, TNC, TNNI2, TNNT3, TOMM40L, TOP2A, TOR3A, TPCN2, TPK1, TPP2, TRA2B, TRAPPC3L, TRARG1, TREX1, TRMT1L, TRPV1, TSEN54, TSPAN12, TTC14, TTC19, TTC7A, TTR, TTYH1, TUBB6, TUG1, TULP4, TUNAR, TWF2, TYRO3, U2AF1, UBE2D3, UBE3A, UBTF, UCMA, UCP2, UNC50, USP18, USP29, UTP14C, UVRAG, VMP1, VTA1, WBP4, WNT5B, WNT9A, ZBP1, ZBTB18, ZCCHC17, ZDBF2, ZFAND2B, ZMYND8, ZNF148, ZNF276, ZNFX1
Column: Table_1.xlsx-Suppl_Table_1_DEGs-NCBI_official_symbol
Caption: and a minimum fold change of log2((FPKMcondition1 + 1)/(FPKMcondition2 + 1)) ≥ ± log2(1.3) (**Supplementary Table 1**)  Differentially expressed genes between ApoE4 and ApoE3 mice 7 and 21 days after spinal cord injury (see Excel file attached)  Click here for additional data file

Paper: PMC7930340
